Paper: PMC8857459
Gene lists read by software from the paper's tables and supplementary files (Rummagene). Names were converted to human gene symbols, whatever the organism studied; row order is not kept.

Column: main.nxml--Gene
Caption: Primers (**Table 1**)  Primer sequencesOPN1LWOPN2SWOPN1SWMAFARHORBP3OPN4MGAPDHRPS13SDHA
Genes (8): GAPDH MAFA OPN1LW OPN1SW RBP3 RHO RPS13 SDHA
